Gene lists read by software from the paper's tables and supplementary files (Rummagene). Names were converted to human gene symbols, whatever the organism studied; row order is not kept.

Genes (10): METTL14, HNRNPC, YTHDC1, WTAP, RBM15, METTL16, FTO, VIRMA, ALKBH5, HNRNPA2B1
Column: ijmsv21p1976s1.pdf-0-METTL3

Genes (12): MRC1, CXCL10, CXCL9, CXCL13, GAPDH, IGF2BP2, IGF2BP1, YTHDF3, SLC2A1, IGF2BP3, YTHDF2, YTHDF1
Column: ijmsv21p1976s1.pdf-1-ZC3H13

Paper: PMC11302562
